Paper: PMC5940111
Gene lists read by software from the paper's tables and supplementary files (Rummagene). Names were converted to human gene symbols, whatever the organism studied; row order is not kept.

Column: aging-10-101414-s003.xlsx-Monocytes_cpgNeigborCors-Gene
Caption: FHS, we conducted a transcriptional analysis to identify differential expression associated with DNAm PhenoAgeAccel (**Supplement 3: Table S7**)
Genes (251): ABHD4, ACTG2, ACTL8, ACVR2A, ADA2, ADAMTSL5, ADIRF, ADISSP, AIM2, AKNA, AKR1B10, AKR7A3, ALDH1A3, ALOX5, ALOX5AP, AMDHD1, AMPD3, ANPEP, ARL14EP, ATP13A4, BAMBI, BCO1, BNIP3, BPIFB6, BRF1, BSN, C11orf24, C11orf65, C1orf87, C8A, CABP1, CACNG4, CALB1, CAT, CBX7, CD274, CDH9, CEMIP, CENPH, CEP41, CFAP299, CFAP70, CHAF1B, CHCHD5, CHRNA10, CILP2, CIMIP1, COL7A1, COPS7B, COX6A2, CRABP1, CRABP2, CREB3L3, CRTAM, CRTAP, CS, CST6, CTSF, CXADR, CYC1, CYP2J2, CYP4F2, CYTL1, DAND5, DGKZ, DHCR24, DHODH, DLX5, DPEP2, DSEL, E2F4, EDEM1, EHD3, ELMO3, EMX1, EPHB1, EZH1, F5, FBXO6, FGF19, FOXK2, FPR1, FYCO1, GALNT14, GAS1, GCC1, GDF2, GFOD1, GGT7, GJD2, GLO1, GLP2R, GPR12, GPR157, GPR161, GREM1, H2BC11, HAS3, HDAC4, HEMK1, HOXC10, HTR1D, IFRD1, INIP, IPO8, ITGA5, IVL, KANK2, KCNAB3, KIAA0513, KIF11, KLF14, KLF2, KLHL40, KLK13, KMT2A, KPNA4, LHB, LLPH, LMBR1, LMOD1, LRRC34, MAGEL2, MANF, MAP2K3, MAP3K10, MAPK8IP2, MARK4, MATN3, MC2R, MCEMP1, MGMT, MIB1, MKRN3, MMP17, MMP3, MSRB2, MYF6, MYL2, NCKAP1L, NFIX, NGFR, NHLRC1, NMNAT2, NOL4L, NOS1, NPDC1, NPL, NR1H4, NRXN3, NUP42, PCDHB14, PDCD1LG2, PDE4C, PES1, PGBD5, PHACTR3, PIPOX, PIWIL1, PLCB2, PLCE1, PLEKHG5, PMCH, PMP2, PNMT, POLG2, POP7, PPP2R3A, PRR18, PRR7, PSMC6, RASSF4, RBBP9, RBM4, RCOR1, REV3L, RGS20, RHOD, RHOJ, RIF1, RIPPLY3, RND2, RSPO2, RWDD2B, RXFP3, RXYLT1, SCAP, SCUBE1, SDCBP2, SEL1L, SELP, SEMA6B, SENP5, SF3B2, SIK1, SLC10A2, SLC19A3, SLC25A33, SLC25A34, SLC27A3, SLC30A8, SLC34A2, SLC44A1, SLC6A13, SLC7A11, SLFN12, SMPD3, SNF8, SNX4, SOSTDC1, SSRP1, ST8SIA2, STC1, SULT1C4, SUPV3L1, TALDO1, TAS2R9, TBC1D10C, TBC1D23, TDRD7, TEKT3, TGM4, THSD4, TLR6, TLR9, TMCO6, TMEM128, TMOD3, TNS4, TP53AIP1, TRAF1, TRIM40, TRIM62, TYK2, UBE2T, UBE4A, UCP1, UNC5D, USE1, USP10, VGF, VPS18, WFDC12, WNT4, WNT8B, ZFP37, ZFPM1, ZNF154, ZNF385D, ZNF649, ZPR1

Column: aging-10-101414-s003.xlsx-Monocytes_cpgNeigborCors-symbol
Caption: FHS, we conducted a transcriptional analysis to identify differential expression associated with DNAm PhenoAgeAccel (**Supplement 3: Table S7**)
Genes (525): ABCA2, ABHD4, ACOT13, ACP5, ACTG2, ACTL8, ACVR2A, ADA2, ADAMTSL5, ADIRF, ADISSP, AIM2, AIMP1, AKNA, AKR1B10, AKR7A3, ALAS1, ALDH1A3, ALKBH7, ALOX5, ALOX5AP, AMDHD1, AMDHD2, AMPD3, ANK2, ANPEP, ARL14EP, ART4, ASH1L, ASPA, ASPH, ATG10, ATP13A4, AUP1, BACE1, BAG5, BAMBI, BANF2, BCO1, BNIP3, BPIFB6, BRF1, BRINP3, BSN, BTN2A2, BYSL, C11orf21, C11orf24, C11orf65, C14orf93, C19orf33, C1orf87, C8A, C9orf78, CABP1, CACFD1, CACNG4, CACNG5, CACYBP, CADM3, CADPS, CAGE1, CALB1, CALCA, CALD1, CAMK2A, CAMKK1, CARHSP1, CASP3, CAT, CATIP, CATSPERE, CBX7, CCHCR1, CCRL2, CD274, CD5, CDC16, CDH9, CDK17, CDK2, CDKN1A, CDKN3, CDSN, CEMIP, CENPH, CEP41, CFAP299, CFAP70, CHAF1B, CHCHD5, CHDH, CHFR, CHRNA10, CIB2, CIDEA, CILP2, CIMIP1, CLCN6, CLEC4C, CMTM4, CNKSR1, CNTFR, COA8, COL7A1, COPS7B, COX6A2, CPA4, CRABP1, CRABP2, CRB3, CREB3L3, CRTAM, CRTAP, CS, CSNK1E, CSNK1G3, CST6, CTSF, CXADR, CYC1, CYP2J2, CYP4F2, CYTL1, DAND5, DEGS1, DELE1, DGKZ, DHCR24, DHODH, DLX5, DOCK9, DOLK, DPEP2, DSEL, E2F4, EDARADD, EDEM1, EHD3, EIF4E, ELMO3, EME1, EMX1, EPHB1, EPS8L3, ERGIC3, ESRP1, EZH1, F5, FAHD1, FAM107A, FAM162A, FAM222A, FAM3C, FBXO27, FBXO6, FBXW12, FGF19, FIBCD1, FKBP10, FLRT3, FNDC3B, FOXK2, FPR1, FUT8, FYCO1, GALNT14, GAS1, GCC1, GDF2, GFM1, GFOD1, GGT7, GJC1, GJD2, GJD4, GLDC, GLO1, GLP2R, GNE, GPC2, GPR12, GPR157, GPR161, GREM1, GRK4, GSDMC, GTSE1, GTSF1L, H2BC11, HAGH, HAS3, HBS1L, HDAC4, HEMK1, HM13, HOXC10, HSD3B2, HSD3B7, HSP90B1, HSPA2, HTR1D, HTRA2, ICOS, IFI27, IFRD1, IL17RB, IL37, INF2, INIP, INSM2, INSR, IPO8, ISG15, ISG20L2, ITGA5, ITIH1, IVL, JAKMIP1, JAML, KANK2, KBTBD4, KCNAB3, KCNC2, KCNMB3, KDM1A, KIAA0513, KIAA0753, KIF11, KIF9, KLF14, KLF2, KLHL18, KLHL24, KLHL40, KLK10, KLK13, KLK8, KLK9, KMT2A, KPNA4, KRT25, KRTCAP3, LDHD, LHB, LLPH, LMBR1, LMOD1, LRRC34, LXN, LYL1, MACROD2, MAGEL2, MANF, MAP2K3, MAP3K10, MAPK8IP2, MARK4, MATN3, MATN4, MBNL1, MC2R, MCEMP1, MCF2L, MED20, MGMT, MIB1, MITD1, MIX23, MKRN3, MMP17, MMP3, MON1A, MRPL22, MRPL27, MRPL30, MRPL43, MRPL47, MSC, MSRB2, MTHFR, MTRES1, MYF6, MYL2, MYO1C, NAGA, NAGS, NAT1, NCKAP1L, NDUFA7, NDUFB5, NDUFS3, NEFM, NEUROD6, NFIX, NGFR, NGLY1, NHERF2, NHLRC1, NMNAT2, NOL4L, NOP14, NOS1, NOXRED1, NPDC1, NPL, NR1H4, NRXN3, NSG1, NUP188, NUP42, ODC1, OXCT1, OXSM, P2RX6, P2RY6, PACRG, PAH, PCDHB10, PCDHB14, PCDHGC3, PCMTD2, PDCD1LG2, PDE3B, PDE4C, PDLIM5, PEG10, PES1, PFN4, PGAM5, PGBD5, PHACTR3, PHF12, PIPOX, PIWIL1, PLCB2, PLCE1, PLEKHG5, PMCH, PMP2, PNMT, PNPLA5, POLG2, POLR3K, POP7, PPIL6, PPP2R1B, PPP2R3A, PPP2R5B, PRIMPOL, PRKN, PRPF40B, PRR18, PRR7, PSEN1, PSMA1, PSMC6, PSORS1C1, PTAFR, PTER, PTGER3, PTGR3, PTK2B, PTPN7, PVR, PXMP4, PYY, RASD2, RASL10A, RASSF1, RASSF4, RBBP9, RBM4, RBPJL, RCOR1, RELN, REV3L, RFC2, RGS20, RHBDD1, RHOD, RHOH, RHOJ, RIF1, RIOK1, RIPPLY3, RNASE1, RND2, RNF121, RNF32, RPL23, RPL31, RPRD1B, RPS28, RSPO2, RTBDN, RUNX2, RWDD2B, RXFP3, RXYLT1, S100A1, S100A13, S100A6, SCAP, SCARA3, SCGN, SCNN1D, SCUBE1, SDCBP2, SEL1L, SELP, SEMA6B, SENP5, SERINC4, SF3B2, SFMBT1, SGCE, SIDT1, SIK1, SLC10A2, SLC19A3, SLC22A17, SLC25A33, SLC25A34, SLC27A3, SLC30A8, SLC34A2, SLC38A1, SLC39A11, SLC39A3, SLC44A1, SLC6A13, SLC7A11, SLFN12, SMO, SMPD2, SMPD3, SNF8, SNRNP25, SNX4, SOSTDC1, SP1, SPAG6, SPINK4, SSC4D, SSRP1, ST3GAL1, ST6GALNAC4, ST8SIA2, STAG3, STC1, STEAP2, STX2, SULT1C4, SUPT3H, SUPV3L1, SYT2, SYT3, TALDO1, TAS2R9, TBC1D10C, TBC1D23, TBCK, TBX5, TCF19, TCP11, TDRD7, TEKT3, TET1, TGM4, THSD4, TLR10, TLR6, TLR9, TMCO6, TMEM121B, TMEM128, TMEM98, TMOD3, TNS4, TP53AIP1, TRAF1, TRIM35, TRIM4, TRIM40, TRIM62, TRPC4, TRPV4, TSC22D4, TSHZ1, TSPAN32, TUBGCP2, TXNDC15, TXNDC17, TYK2, UBE2B, UBE2T, UBE4A, UCN2, UCP1, UNC5D, USE1, USP10, USP20, VGF, VPS18, WFDC12, WNT4, WNT5B, WNT8B, WT1, YIF1B, ZFP37, ZFP64, ZFPM1, ZNF154, ZNF200, ZNF207, ZNF385D, ZNF474, ZNF511, ZNF562, ZNF649, ZP3, ZPR1

Column: aging-10-101414-s003.xlsx-FHS_PBMC_cpgNeigborCors-Gene
Caption: FHS, we conducted a transcriptional analysis to identify differential expression associated with DNAm PhenoAgeAccel (**Supplement 3: Table S7**)
Genes (251): ABHD4, ACTG2, ACTL8, ACVR2A, ADA2, ADAMTSL5, ADIRF, ADISSP, AIM2, AKNA, AKR1B10, AKR7A3, ALDH1A3, ALOX5, ALOX5AP, AMDHD1, AMPD3, ANPEP, ARHGAP33, ARL14EP, ATP13A4, BAMBI, BCO1, BNIP3, BPIFB6, BRF1, BSN, C11orf24, C11orf65, C1orf87, C8A, CABP1, CACNG4, CALB1, CAT, CBX7, CD274, CDH9, CELF6, CEMIP, CENPH, CEP41, CFAP299, CFAP70, CHAF1B, CHCHD5, CHRNA10, CILP2, CIMIP1, COL7A1, COPS7B, COX6A2, CRABP1, CRABP2, CREB3L3, CRTAM, CRTAP, CS, CST6, CTSF, CXADR, CYC1, CYP2J2, CYP4F2, CYTL1, DAND5, DGKZ, DHCR24, DHODH, DLX5, DPEP2, DSEL, E2F4, EDEM1, EHD3, ELMO3, EMX1, EPHB1, EZH1, F5, FBXO6, FGF19, FOXK2, FPR1, FYCO1, GALNT14, GAS1, GCC1, GDF2, GFOD1, GGT7, GJD2, GLO1, GLP2R, GPR12, GPR157, GPR161, GREM1, H2BC11, HAS3, HDAC4, HEMK1, HOXC10, HTR1D, IFRD1, INIP, IPO8, ITGA5, IVL, KANK2, KCNAB3, KIAA0513, KIF11, KLF14, KLF2, KLHL40, KLK13, KMT2A, KPNA4, LHB, LLPH, LMBR1, LMOD1, LRRC34, MAGEL2, MAP2K3, MAP3K10, MAPK8IP2, MARK4, MATN3, MC2R, MCEMP1, MGMT, MIB1, MKRN3, MMP17, MMP3, MSRB2, MYF6, MYL2, NCKAP1L, NFIX, NGFR, NHLRC1, NMNAT2, NOL4L, NOS1, NPDC1, NPL, NR1H4, NRXN3, NUP42, PCDHB14, PDCD1LG2, PDE4C, PES1, PGBD5, PHACTR3, PIPOX, PIWIL1, PLCB2, PLCE1, PLEKHG5, PMCH, PMP2, PNMT, POLG2, POP7, PPP2R3A, PRR18, PRR7, RASSF4, RBBP9, RBM4, RCOR1, REV3L, RGS20, RHOD, RHOJ, RIF1, RIPPLY3, RND2, RSPO2, RWDD2B, RXFP3, RXYLT1, SCAP, SCUBE1, SDCBP2, SEL1L, SELP, SEMA6B, SENP5, SF3B2, SIK1, SLC10A2, SLC19A3, SLC25A33, SLC25A34, SLC27A3, SLC30A8, SLC34A2, SLC44A1, SLC6A13, SLC7A11, SLFN12, SMPD3, SNF8, SNX4, SOSTDC1, SSRP1, ST8SIA2, STC1, SULT1C4, SUPV3L1, TALDO1, TAS2R9, TBC1D23, TDRD7, TEKT3, TGM4, THSD4, TLR6, TLR9, TMCO6, TMEM128, TMOD3, TNS4, TRAF1, TRIM40, TRIM62, TSPEAR, TYK2, UBE2F, UBE2T, UBE4A, UCP1, UNC5D, USE1, USP10, VGF, VPS18, WFDC12, WNT4, WNT8B, ZFP37, ZFPM1, ZNF154, ZNF385D, ZNF649, ZPR1

Column: aging-10-101414-s003.xlsx-FHS_PBMC_cpgNeigborCors-symbol
Caption: FHS, we conducted a transcriptional analysis to identify differential expression associated with DNAm PhenoAgeAccel (**Supplement 3: Table S7**)
Genes (519): ABCA2, ABHD4, ACP5, ACTG2, ACTL8, ACVR2A, ADA2, ADAMTSL5, ADIRF, ADISSP, AIM2, AKNA, AKR1B10, AKR7A3, ALAS1, ALDH1A3, ALKBH7, ALOX5, ALOX5AP, AMDHD1, AMDHD2, AMPD3, ANK2, ANPEP, APOC2, ARHGAP33, ARL14EP, ART4, ASH1L, ASPA, ASPH, ATG10, ATP13A4, AUP1, BACE1, BAG5, BAMBI, BANF2, BCO1, BNIP3, BPIFB6, BRF1, BRINP3, BSN, BTN2A2, BYSL, C11orf21, C11orf24, C11orf52, C11orf65, C14orf93, C19orf33, C1orf87, C8A, C9orf78, CABP1, CACNG4, CACNG5, CACYBP, CADM3, CADPS, CAGE1, CALB1, CALCA, CALD1, CAMK2A, CAMKK1, CARHSP1, CASP3, CAT, CATIP, CATSPERE, CBX7, CCHCR1, CCRL2, CD274, CD5, CDC16, CDH9, CDK2, CDKN1A, CDKN3, CDSN, CELF6, CEMIP, CENPH, CEP41, CFAP299, CFAP70, CHAF1B, CHCHD5, CHDH, CHFR, CHRNA10, CIB2, CIDEA, CILP2, CIMIP1, CLCN6, CLEC4C, CMTM4, CNKSR1, CNTFR, COA8, COL7A1, COPS7B, COX6A2, CPA4, CRABP1, CRABP2, CRB3, CREB3L3, CRTAM, CRTAP, CS, CSNK1E, CSNK1G3, CST6, CTSF, CXADR, CYC1, CYP2J2, CYP4F2, CYTL1, DAND5, DEGS1, DELE1, DGKZ, DHCR24, DHODH, DLX5, DOCK9, DOLK, DPEP2, DSEL, E2F4, EDARADD, EDEM1, EHD3, EIF4E, ELMO3, EME1, EMX1, EPHB1, EPS8L3, ERGIC3, EZH1, F5, FAHD1, FAM107A, FAM162A, FAM222A, FBXO27, FBXO6, FBXW12, FGF19, FIBCD1, FKBP10, FLRT3, FNDC3B, FOXK2, FPR1, FUT8, FYCO1, GALNT14, GAS1, GCC1, GDF2, GFM1, GFOD1, GGT7, GJC1, GJD2, GJD4, GLDC, GLO1, GLP2R, GNE, GPC2, GPR12, GPR157, GPR161, GREM1, GRK4, GSDMC, GTSE1, GTSF1L, H2BC11, HAGH, HAS3, HBS1L, HDAC4, HEMK1, HM13, HOXC10, HSD3B2, HSD3B7, HSP90B1, HSPA2, HTR1D, HTRA2, ICOS, IFI27, IFRD1, IL17RB, IL37, INF2, INIP, INSM2, INSR, IPO8, ISG15, ISG20L2, ITGA5, ITIH1, IVL, JAKMIP1, JAML, KANK2, KBTBD4, KCNAB3, KCNC2, KIAA0513, KIAA0753, KIF11, KIF9, KLF14, KLF2, KLHL18, KLHL24, KLHL40, KLK10, KLK13, KLK8, KLK9, KMT2A, KPNA4, KRT25, KRTCAP3, LDHD, LHB, LLPH, LMBR1, LMOD1, LRRC34, LXN, LYL1, MACROD2, MAGEL2, MAP2K3, MAP3K10, MAPK8IP2, MARK4, MATN3, MATN4, MBNL1, MC2R, MCEMP1, MCF2L, MED20, METTL25B, MGMT, MIB1, MITD1, MKRN3, MMP17, MMP3, MON1A, MRPL22, MRPL27, MRPL30, MRPL43, MRPL47, MSC, MSRB2, MTHFR, MTRES1, MYF6, MYL2, MYO1C, NAGA, NAGS, NAT1, NCKAP1L, NDUFA7, NDUFB5, NDUFS3, NEFM, NEUROD6, NFIX, NGFR, NGLY1, NHERF2, NHLRC1, NMNAT2, NOL4L, NOP14, NOS1, NOXRED1, NPDC1, NPL, NR1H4, NRXN3, NSG1, NUP42, ODC1, OXCT1, OXSM, P2RX6, P2RY6, P3H4, PACRG, PAH, PCDHB10, PCDHB14, PCMTD2, PDCD1LG2, PDE3B, PDE4C, PDLIM5, PDZD9, PEG10, PES1, PFN4, PGAM5, PGBD5, PHACTR3, PHF12, PIPOX, PIWIL1, PLCB2, PLCE1, PLEKHG5, PMCH, PMEL, PMP2, PNMT, PNPLA5, POLG2, POLR3K, POP7, PPP2R1B, PPP2R3A, PPP2R5B, PRIMPOL, PRKN, PRPF40B, PRR18, PRR7, PSEN1, PSMA1, PSORS1C1, PTAFR, PTER, PTGER3, PTGR3, PTK2B, PTPN7, PVR, PXMP4, PYY, RASD2, RASL10A, RASSF1, RASSF4, RBBP9, RBFOX1, RBM4, RBPJL, RCOR1, RELN, REV3L, RFC2, RGS20, RHBDD1, RHOD, RHOH, RHOJ, RIF1, RIOK1, RIPPLY3, RNASE1, RND2, RNF121, RNF32, RPL23, RPL31, RPRD1B, RSPO2, RTBDN, RUNX2, RWDD2B, RXFP3, RXYLT1, S100A13, S100A6, SCAP, SCARA3, SCGN, SCNN1D, SCUBE1, SDCBP2, SEL1L, SELP, SEMA6B, SENP5, SF3B2, SFMBT1, SGCE, SIDT1, SIK1, SLC10A2, SLC19A3, SLC22A17, SLC25A33, SLC25A34, SLC27A3, SLC30A8, SLC34A2, SLC38A1, SLC39A11, SLC39A3, SLC44A1, SLC6A13, SLC7A11, SLFN12, SMO, SMPD2, SMPD3, SNF8, SNRNP25, SNX4, SOSTDC1, SP1, SPAG6, SPINK4, SSC4D, SSRP1, ST3GAL1, ST6GALNAC4, ST8SIA2, STAG3, STC1, STEAP2, STON1-GTF2A1L, STX2, SULT1C4, SUPT3H, SUPV3L1, SYT2, SYT3, TALDO1, TAS2R9, TBC1D23, TBX5, TCF19, TCP11, TDP2, TDRD7, TEKT3, TET1, TGM4, THSD4, TLR10, TLR6, TLR9, TMCO6, TMEM121B, TMEM128, TMEM98, TMOD3, TNS4, TRAF1, TRIM35, TRIM4, TRIM40, TRIM62, TRPC4, TRPV4, TSC22D4, TSHZ1, TSPAN32, TSPEAR, TTI1, TUBGCP2, TXNDC15, TXNDC17, TYK2, UBE2B, UBE2F, UBE2T, UBE4A, UCN2, UCP1, UNC5D, USE1, USP10, USP20, VGF, VPS18, WFDC12, WNT4, WNT5B, WNT8B, WT1, YIF1B, ZFP37, ZFP64, ZFPM1, ZNF154, ZNF200, ZNF207, ZNF385D, ZNF474, ZNF511, ZNF562, ZNF649, ZP3, ZPR1

Column: aging-10-101414-s002.csv--Gene_Symbol
Caption: The coefficient values of this model can be found in **Supplement 2: Table S6**
Genes (480): ABHD4, ACP5, ACTG2, ACTL8, ACVR2A, ADA2, ADAMTSL5, ADIRF, ADISSP, AIM2, AKNA, AKR1B10, AKR7A3, ALAS1, ALDH1A3, ALKBH7, ALOX5, ALOX5AP, AMDHD1, AMDHD2, AMPD3, ANK2, ANPEP, APOC2, ARHGAP33, ARL14EP, ART4, ASH1L, ASPA, ASPH, ATG10, ATP13A4, B3GNT6, BACE1, BAMBI, BANF2, BCO1, BNIP3, BPIFB6, BRF1, BRINP3, BSN, BTN2A2, C11orf24, C11orf52, C14orf93, C19orf33, C1orf87, C8A, CABP1, CACFD1, CACNG4, CACNG5, CACYBP, CADM3, CADPS, CALB1, CALCA, CALD1, CAMK2A, CAMKK1, CARHSP1, CASP3, CAT, CATSPERE, CBX7, CCRL2, CD274, CD5, CDC16, CDH9, CDK17, CDK2, CDKN1A, CDKN3, CDSN, CELF6, CEMIP, CENPH, CEP41, CFAP70, CHAF1B, CHCHD5, CHDH, CHFR, CHRNA10, CIB2, CIDEA, CILP2, CIMIP1, CLCN6, CLEC4C, CLPSL2, CMTM4, CNKSR1, CNTFR, COA8, COL7A1, COPS7B, COX6A2, CPA4, CRABP1, CRABP2, CRB3, CREB3L3, CRTAM, CRTAP, CS, CSNK1E, CSNK1G3, CST6, CTSF, CXADR, CYC1, CYP2J2, CYP4F2, CYTL1, DAND5, DEGS1, DELE1, DGKZ, DHCR24, DHODH, DLX5, DOCK9, DPEP2, DSEL, E2F4, EDARADD, EDEM1, EHD3, EIF4E, ELMO3, EME1, EMX1, EPHB1, EPS8L3, ERGIC3, ESRP1, EZH1, F5, FAM107A, FAM162A, FAM222A, FAM3C, FBXO27, FBXO6, FBXW12, FGF19, FIBCD1, FLRT3, FNDC3B, FOXK2, FPR1, FUT8, FYCO1, GALNT14, GAS1, GCC1, GDF2, GFOD1, GGT7, GJC1, GJD2, GJD4, GLDC, GLO1, GLP2R, GNE, GPC2, GPR12, GPR157, GPR161, GREM1, GRK4, GSDMC, GTSE1, GTSF1L, H2BC11, HAGH, HAS3, HBS1L, HDAC4, HEMK1, HM13, HOXC10, HSD3B2, HSD3B7, HSP90B1, HSPA2, HTR1D, HTRA2, HYPK, ICOS, IFI27, IFRD1, IL37, INF2, INIP, INSM2, INSR, IPO8, ISG15, ITGA5, ITIH1, IVL, JAKMIP1, JAML, KANK2, KCNAB3, KCNC2, KCNMB3, KDM1A, KIAA0513, KIF11, KIF9, KLF14, KLF2, KLHL24, KLHL40, KLK10, KLK13, KLK8, KMT2A, KPNA4, KRT25, KRTCAP3, LDHD, LHB, LLPH, LMBR1, LMOD1, LRRC34, LXN, LYL1, MAGEL2, MANF, MAP2K3, MAP3K10, MAPK8IP2, MARK4, MATN3, MBNL1, MC2R, MCEMP1, MCF2L, METTL25B, MGMT, MIB1, MKRN3, MMP17, MMP3, MON1A, MRPL22, MRPL43, MRPL47, MSC, MSRB2, MTRES1, MYF6, MYL2, MYO1C, NAGA, NAGS, NAT1, NCKAP1L, NDUFA7, NDUFS3, NEFM, NEUROD6, NFIX, NGFR, NHERF2, NHLRC1, NMNAT2, NOL4L, NOS1, NOXRED1, NPDC1, NPL, NR1H4, NRXN3, NSG1, NUP188, NUP42, ODC1, OXCT1, OXSM, P2RX6, P2RY6, P3H4, PAH, PCDHB10, PCDHB14, PCDHGC4, PCMTD2, PDCD1LG2, PDE4C, PDLIM5, PEG10, PES1, PFN4, PGAM5, PGBD5, PHACTR3, PHF12, PIPOX, PIWIL1, PLCB2, PLCE1, PLEKHG5, PMCH, PMP2, PNMT, PNPLA5, POLG2, POLR3K, POP7, PPIL6, PPP2R1B, PPP2R3A, PPP2R5B, PRKN, PRPF40B, PRR7, PSEN1, PSMA1, PSMC6, PTAFR, PTER, PTGER3, PTGR3, PTPN7, PVR, PXMP4, RASD2, RASL10A, RASSF1, RASSF4, RBBP9, RBFOX1, RBM4, RBPJL, RCOR1, RELN, REV3L, RFC2, RGS20, RHBDD1, RHOD, RHOH, RHOJ, RIF1, RIOK1, RIPPLY3, RNASE1, RND2, RNF121, RPL23, RPL31, RSPO2, RTBDN, RUNX2, RWDD2B, RXFP3, RXYLT1, S100A1, S100A10, S100A6, SCAP, SCARA3, SCGN, SCNN1D, SCUBE1, SDCBP2, SEL1L, SELP, SEMA6B, SENP5, SF3B2, SFMBT1, SIDT1, SLC10A2, SLC19A3, SLC22A17, SLC25A34, SLC27A3, SLC30A8, SLC34A2, SLC38A1, SLC39A11, SLC39A3, SLC44A1, SLC6A13, SLC7A11, SMO, SMPD3, SNF8, SNX4, SOSTDC1, SP1, SPAG6, SPINK4, SSC4D, SSRP1, ST3GAL1, ST6GALNAC4, ST8SIA2, STC1, STEAP2, STX2, SULT1C2, SUPV3L1, SYT2, SYT3, TALDO1, TAS2R9, TBC1D10C, TBC1D23, TBX5, TCF19, TCP11, TDP2, TDRD7, TEKT3, TET1, TGM4, THSD4, TLR10, TLR6, TLR9, TMCO6, TMEM121B, TMEM128, TMEM98, TMOD3, TNS4, TP53AIP1, TRAF1, TRIM35, TRIM4, TRIM40, TRIM62, TRPC4, TRPV4, TSC22D4, TSPAN32, TSPEAR, TTI1, TXNDC15, TXNDC17, TYK2, UBE2B, UBE2F, UBE2T, UBE4A, UCN2, UCP1, UNC5D, USE1, USP10, USP20, VGF, VPS18, WFDC12, WNT4, WNT5B, WNT8B, WT1, ZFP37, ZFP64, ZFPM1, ZNF154, ZNF200, ZNF207, ZNF385D, ZNF511, ZNF562, ZNF649, ZPR1
